Gene lists read by software from the paper's tables and supplementary files (Rummagene). Names were converted to human gene symbols, whatever the organism studied; row order is not kept.

Genes (7): NAA10 NAA20 NAA30 NAA40 NAA50 NAA60 NAA80
Column: cells-12-02492.nxml--Acetylase_Catalytic_Subunit
Caption: catalytic components of six of the protein N-terminal acetylases present in metazoans and plants (**Table 1**)  Putative N-terminal Acetylase Catalytic Subunits in ChlamydomonasArabidopsisNAA10NAA20NAA30NAA40NAA50NAA60NAA80

Paper: PMC10605206
